Paper: PMC11441244
Source: Rummagene, which extracts columns of genes from supplementary tables. Genes are given as human symbols even where the study used another organism, and not in the table's order.

Column: 40850_2024_Article_216.nxml-Table_10-C1
Genes (6): C2, C3, C4A, C5, C6, C7

Column: 40850_2024_Article_216.nxml-Table_10-F1
Genes (5): ATP5PF, F2, F3, F5, F7

Column: 40850_2024_Article_216.nxml-Table_10-G1
Genes (5): BAG6, C6orf47, CLIC1, GPANK1, MSH5
